Gene lists read by software from the paper's tables and supplementary files (Rummagene). Names were converted to human gene symbols, whatever the organism studied; row order is not kept.

Genes (31): ACADVL AGR2 ATF6B BFAR CALR3 CLGN COPS5 CTDSP2 CUL7 CXXC1 DCTN1 DDRGK1 DDX11 EIF2S1 ERMP1 ERO1A EXTL1 EXTL2 EXTL3 GOSR2 GSK3A HDGF HERPUD1 KLHDC3 MBTPS2 PIGBOS1 PTPN2 RNF121 STUB1 VCP YIF1A
Column: Table_1.xlsx-Table_S1_GO_annotation_BP_UPR-Unnamed_1
Caption: as ATF3 and PPP1R15A are part of the cluster 3 ( Figure 3A and **Table S1**)  Click here for additional data file

Genes (26): AMFR ATF3 ATF4 BCL2L11 CDK5RAP3 CREBRF DDIT3 EDEM1 EIF2AK2 EIF2AK3 EP300 HERPUD2 NCK1 NCK2 PIK3R1 PLA2G4B PPP1R15A PPP1R15B RHBDD2 TATDN2 TMEM33 TSPYL2 UFL1 VAPB YOD1 ZBTB17
Column: Table_1.xlsx-Table_S1_GO_annotation_BP_UPR-Unnamed_2
Caption: as ATF3 and PPP1R15A are part of the cluster 3 ( Figure 3A and **Table S1**)  Click here for additional data file

Genes (40): ARFGAP1 ATF6 BHLHA15 CALR CANX CREB3 CREB3L2 CTH DAB2IP DERL1 DERL2 DERL3 DNAJB11 DNAJB9 DNAJC3 ERN1 FICD FKBP14 GFPT1 HSP90B1 HSPA5 HYOU1 KDELR3 MBTPS1 MYDGF PDIA5 PDIA6 PREB SEC31A SERP1 SHC1 SRPRA SRPRB SSR1 SYVN1 TBL2 TMED2 WFS1 WIPI1 XBP1
Column: Table_1.xlsx-Table_S1_GO_annotation_BP_UPR-Unnamed_3
Caption: as ATF3 and PPP1R15A are part of the cluster 3 ( Figure 3A and **Table S1**)  Click here for additional data file

Genes (503): ABCA1 ABCA7 ABCD1 ABCD4 ABCG1 ABI1 ACER3 ADAM10 ADAMTS13 ADPGK AGPAT4 AGPAT5 AIMP1 AKAP6 ALG10 ALG10B ALG13 ALG6 AMFR ANKLE2 ANKRD13C ANKS4B APBB1 APH1A APH1B APLP2 APOA1 APOE ARB2A AREG ARHGAP32 ARHGAP5 ARSA ARSI ASB11 ATG13 ATG14 ATG2A ATG2B ATG9A ATL2 ATP11A ATP11B ATP7A ATP8A1 ATXN3 B3GAT1 B3GLCT BCAP29 BCL2L10 BECN1 BNIP1 BNIP3L BRSK2 C18orf32 C19orf12 C3 CAMK2D CAMLG CASQ1 CCDC88B CD1D CD74 CDC14C CDC42 CDC50A CDKAL1 CDNF CDS1 CDS2 CEMIP CEPT1 CERS3 CERS5 CES2 CGRRF1 CH25H CHERP CHODL CHPT1 CIB1 CIDEC CLCN4 CLEC18A CLEC18C CLN8 CNBP CNIH2 CNIH3 CNIH4 CNPY3 COL11A2 COL12A1 COL19A1 COL1A1 COL20A1 COL28A1 COL2A1 COL4A3 COL5A2 COL9A2 COL9A3 COLGALT1 COPB1 CP CRABP2 CTAGE1 CTAGE9 CUBN CYB5R4 CYP21A2 CYP26A1 CYP26B1 CYP2C8 CYP2F1 CYP2R1 CYP2U1 CYP46A1 CYP7A1 DAG1 DEGS1 DGAT1 DIAPH2 DLG1 DMP1 DMPK DNAJA1 DNAJB12 DNAJB14 DNAJB2 DNAJC10 DNAJC18 DNM1L DPM1 DUOX2 DUOXA1 EDA EDN1 EEF1B2 EEF1D EEF1G EIF2AK3 EIF5A ELOVL5 EMC8 EMD EPM2AIP1 ERGIC1 ERLIN2 ERMARD ERO1B ERP27 F7 FAAH FADS3 FAF2 FAM8A1 FGD5 FGFR4 FIS1 FITM1 FKRP FMN1 FMO3 FMO5 FOS FZD6 GABARAPL1 GABARAPL2 GHRL GIMAP1 GIMAP8 GLUL GNRH1 GOLT1B GPC2 GPSM1 GRAMD1A GRAMD1C GRIP1 GSG1 H6PD HACD4 HACE1 HFE HGFAC HHAT HLA-A HLA-B HLA-C HLA-DPA1 HLA-DPB1 HLA-DQB1 HLA-DQB2 HLA-DRA HLA-DRB1 HLA-E HLA-F HPN HSD17B11 HSD17B13 HSD17B2 HTRA2 IFNGR2 IGFBP4 IL12A IL23A IL6 INPP5K INSIG2 IRGM ITGA5 ITPR1 ITPR3 KCNG3 KCNQ1 KCNRG KDR KLB KLHL14 LAMB2 LEMD2 LIN28A LMAN1L LMBR1L LMF1 LMF2 LPGAT1 LRBA LRRC8B LYPLA1 MAP2K1 MAP3K5 MAPK8IP1 MATN3 MCFD2 MIA2 MIA3 MMGT1 MOGAT2 MPPE1 MRLN MSLN MTMR12 MTMR6 MTMR9 MXRA8 MYO5A NCK1 NCK2 NCSTN NEU4 NOTCH1 NOTCH2 NOTCH4 NR3C2 NRROS OCA2 OPRM1 ORMDL1 OSBP P2RX3 P2RY13 P4HA1 P4HTM PACS2 PANX1 PCK1 PDE2A PDE3B PDGFC PDZD8 PEX16 PGAP1 PGAP3 PHTF2 PI4KB PIGA PIGB PIGC PIGG PIGH PIGL PIGQ PIK3R1 PITPNB PITPNM1 PJA2 PKD1 PLA2G4C PLCD4 PLD2 PLEKHF2 PLIN1 PML PNPLA2 PNPLA6 PNPLA7 PNPLA8 POFUT2 POGLUT1 POM121 POM121C POMGNT2 POMT2 POR PORCN POU2F1 PPP1R15A PPP1R15B PRCD PRKCE PRNP PROM1 PRSS50 PSEN1 PTP4A1 RAB14 RAB18 RAB21 RAB2A RAB2B RAB3GAP1 RAB3GAP2 RASGRP1 RB1CC1 RCE1 RCN2 RDH14 RDH16 RHBDD2 RHBDF2 RHEB RHOA RHOG RIC3 RINT1 RNASET2 RNF103 RNF122 RNF125 RNF139 RNF145 RNF41 RNF43 RP9 RPL10 RPL13 RPL18 RPL24 RPL27 RPL27A RPL34 RPL36A RPL4 RPL41 RPL5 RPL6 RPS21 RPS23 RPS26 RPS27A RPS28 RPS29 RPS3 RPS3A RPS6 RPS8 RRAS2 RSAD2 SAMD8 SAR1A SARAF SC5D SCAPER SDCBP SEC22C SEC23A SEC24B SEC31B SEC61A2 SEMA3B SERINC1 SEZ6 SEZ6L SGMS1 SGPL1 SGPP1 SLC16A11 SLC27A1 SLC30A9 SLC35D1 SLC35D3 SLC37A1 SLC39A13 SLC51A SLC9A6 SLMAP SMPD2 SMPD4 SOAT1 SORL1 SPPL2A SPPL2B SPPL3 SPTLC1 SRD5A2 SREBF1 SREBF2 SRL SRP9 STARD3 STARD3NL STARD4 STAU1 STIM1 STIM2 STS STX5 SUCO SVIP TAP1 TAPBP TAPT1 TBC1D20 TFG TGOLN2 THADA TLR3 TMC8 TMED4 TMED6 TMED7 TMEM117 TMEM129 TMEM170A TMEM178A TMEM203 TMEM259 TMEM33 TMEM38B TMEM41B TMEM50A TMEM50B TMEM8B TMF1 TMTC3 TMX3 TOR1AIP2 TOR2A TPBG TRAPPC2 TRAPPC2B TRAPPC9 TREX1 TRIM13 TRPV4 TSN UBA52 UBAC2 UBC UBQLN1 UBXN1 UBXN2A UBXN4 UBXN7 UFL1 UFM1 UGT8 ULK1 UNC93B1 USE1 USP19 USP25 UTP15 UVRAG VAPA VAPB VCPIP1 VHL VMA12 VMA21 VMA22 VTI1A VWF WDFY4 WNT3 WNT3A YTHDC2 ZC3H12A ZDHHC14 ZDHHC19 ZDHHC20 ZDHHC21 ZDHHC23 ZDHHC24 ZDHHC3 ZDHHC6 ZDHHC7 ZFAND2B ZFYVE1 ZFYVE27 ZP2
Column: Table_1.xlsx-Table_S2_GO_annotation_CC_ER-Unnamed_1
Caption: as ATF3 and PPP1R15A are part of the cluster 3 ( Figure 3A and **Table S1**)  Click here for additional data file

Genes (605): ABCB6 ABCB9 ABCC6 ABHD12 ABHD4 ACER1 ACO1 ACSBG1 ACSL4 ACSL5 ADORA1 AGA AGPAT1 AGPAT3 AHCYL2 AHSA1 ALDH3A1 ALDH3A2 ALG1 ALG11 ALG12 ALG14 ALG2 ALG3 ALG5 ALG8 ALG9 ANK3 ANP32A APOD APOL1 APOL2 APOO ARCN1 ARSB ARSG ARSK ATF6 ATG101 ATL1 ATL3 ATP10B ATP10D ATP13A1 ATP2A2 ATP2C1 ATP2C2 ATP6AP1 ATP6AP2 ATP8B2 AUP1 B2M B3GALNT2 BAK1 BCAP31 BET1 BNIP3 BSCL2 BSG C2CD2L CALHM1 CALR CALU CANT1 CANX CAPN2 CASP12 CCDC134 CCDC47 CCDC88A CCR10 CD320 CD4 CDC50B CDIPT CDK1 CERCAM CERS2 CERS6 CHI3L1 CHP1 CISD2 CKAP4 CLCC1 CLDN14 CLEC18B CLGN CLN6 CLSTN2 CLU CNIH1 CNPY1 CNPY2 COL13A1 COL18A1 COL1A2 COL24A1 COL4A1 COL4A4 COL4A5 COL6A3 COPA COPB2 COPE COPG1 COPG2 COPZ1 CPEB4 CPED1 CREB3 CREB3L2 CRELD2 CTAGE6 CTAGE8 CTDNEP1 CTSA CTSC CYB561D2 CYB5R3 CYB5R5 CYBA CYP17A1 CYP2E1 CYP3A43 CYP4F22 DAD1 DBH DDOST DDRGK1 DDX41 DERL1 DERL2 DERL3 DHDDS DHRS7B DHRS9 DIO1 DNAJB11 DNAJB9 DNAJC1 DNAJC25 DNAJC3 DOLK DOLPP1 DPAGT1 DPM2 DPM3 DTNBP1 EBPL EDEM1 EDEM2 EDEM3 EI24 ELAVL1 ELOVL4 EMC1 EMC10 EMC2 EMC3 EMC4 EMC6 EMC7 EMC9 ENTPD5 EOGT EPHX1 EPHX3 ERAP1 ERGIC2 ERGIC3 ERLEC1 ERMP1 ERN1 ERO1A ERP29 ERP44 ESYT2 ESYT3 EXT1 EXT2 EXTL1 EXTL2 FA2H FAF1 FAM20A FBXW7 FCRLB FICD FITM2 FKBP14 FKBP1A FKBP2 FKBP7 FKBP8 FKTN FLRT1 FLT3 FN1 FNDC4 FUCA2 G6PC1 G6PC3 GABARAP GALNT1 GANAB GAS6 GBA1 GBF1 GDPD1 GDPD5 GGCX GIMAP7 GJA1 GNPNAT1 GOLM1 GORASP2 GOSR2 GPAA1 GPAT3 GPAT4 GPER1 GPX7 GRIA1 GSTM2 GUCY2D HACD3 HACL2 HADHB HAP1 HAX1 HERPUD1 HLA-G HM13 HMOX1 HMOX2 HNRNPR HSD11B1 HSD17B12 HSD17B3 HSP90B1 HSPA13 HSPA5 HSPD1 HYOU1 ICMT IER3IP1 IFI27 IKBIP IL15RA ITPR2 JAGN1 JKAMP JPH2 JSRP1 KCNA2 KCNIP3 KCNJ11 KDELR1 KDELR2 KDELR3 KDSR KIF1C KIFAP3 KL KPNA2 KPNB1 KRTCAP2 LAMA3 LAMC1 LCLAT1 LCT LCTL LDAH LGALS1 LMAN1 LMAN2 LMAN2L LOXL2 LPIN1 LRP2 LRPAP1 LRRC59 LRRC8C LRRC8E LTC4S MAGT1 MAN1A1 MAN1A2 MAN1B1 MAN1C1 MANF MAP2K2 MBOAT7 MBTPS1 MBTPS2 MFGE8 MGAT4A MGST2 MINPP1 MIP MLC1 MLEC MOGS MOSPD1 MPDU1 MSRB3 MT3 MTDH MTOR MTTP MYDGF MYO1D MZB1 NBAS NCEH1 NCF1 NDFIP1 NDUFB8 NENF NOL3 NOMO1 NOMO2 NOMO3 NOS1AP NOTCH3 NPC2 NSDHL NSG1 NUCB1 NUCB2 NUS1 OAS1 OLFM1 ORMDL2 ORMDL3 OS9 OSBP2 OSBPL3 OSBPL6 OST4 OSTC P3H1 P3H3 P3H4 P4HB PAFAH2 PARK7 PCDHA1 PCSK6 PDCL3 PDGFD PDIA3 PDIA4 PDIA5 PDIA6 PDXDC1 PEX3 PGRMC1 PGRMC2 PIEZO1 PIGF PIGK PIGM PIGN PIGO PIGP PIGT PIGU PIGW PIGX PINK1 PKM PLCB4 PLD3 PLIN2 PLOD1 PLOD3 PLP2 PLPP2 PMEL PNPT1 POFUT1 POMK POMP PPIB PPM1L PRDX4 PREB PRKCSH PROC PROS1 PRSS23 PSEN2 PSENEN PSKH1 PSMF1 PSMG1 PTDSS1 PTDSS2 PTGES PTGFRN RAB1A RAB6A RASD1 RCN3 RDH10 RDH11 REEP3 REEP4 REEP5 RER1 RETSAT RFT1 RHBDD1 RNF121 RNF13 RNF133 RNF148 RNF170 RNF183 RNF26 RPL36AL RPN1 RPN2 RRBP1 RTN1 RTN3 SACM1L SAR1B SBF1 SCARB2 SCFD1 SDF2L1 SDF4 SEC11A SEC11C SEC13 SEC16A SEC16B SEC22A SEC22B SEC23B SEC23IP SEC24A SEC24C SEC24D SEC31A SEC61A1 SEC61B SEC61G SEC62 SEC63 SEL1L SERAC1 SERP1 SERPINA1 SET SFTPA2 SFTPB SGMS2 SGPP2 SHISA2 SIGMAR1 SIL1 SLC10A7 SLC27A5 SLC33A1 SLC35A2 SLC35B1 SLC35B3 SLC35G1 SLC37A4 SLC39A6 SLC39A7 SLC7A11 SLC8A3 SLN SNCA SORT1 SPARCL1 SPAST SPCS1 SPCS2 SPCS3 SPP1 SPTSSA SPTSSB SRD5A3 SRP54 SRP68 SRP72 SRPK1 SRPRA SRPRB SRPX SSR1 SSR2 SSR3 SSR4 STBD1 STOM STT3A STT3B STX18 STX8 SULF2 SUMF2 SURF4 SYNCRIP SYNE2 SYNE3 SYVN1 TAPBPL TBL2 TBXAS1 TECR TEX261 TEX264 TF TLR7 TLR8 TMBIM6 TMCC2 TMCO1 TMED1 TMED10 TMED2 TMED3 TMED5 TMED9 TMEM100 TMEM106C TMEM109 TMEM119 TMEM147 TMEM208 TMEM214 TMEM230 TMEM235 TMEM258 TMEM39A TMEM98 TMT1A TMTC1 TMTC2 TMX2 TOR1B TOR3A TP63 TPD52 TPST2 TRAM1 TRAM2 TRAPPC1 TRAPPC2L TRAPPC3 TRAPPC4 TRAPPC6B TRIQK TRPM4 TSPAN14 TUSC3 TXNDC11 TXNDC12 TXNDC16 TXNDC5 UBA1 UBA5 UBB UBE2J1 UBE2J2 UBXN2B UBXN8 UCHL1 UFSP2 UGGT1 UGGT2 UGT2B15 UPK1A USO1 VCP VKORC1 VKORC1L1 VMP1 VPREB1 VTI1B WFS1 WNT5A XBP1 XDH YIF1A YIF1B YIPF4 YIPF5 YIPF6 YIPF7 YKT6 ZDHHC12 ZDHHC13 ZDHHC16 ZDHHC18 ZDHHC4 ZDHHC9 ZMPSTE24 ZW10
Column: Table_1.xlsx-Table_S2_GO_annotation_CC_ER-Unnamed_2
Caption: as ATF3 and PPP1R15A are part of the cluster 3 ( Figure 3A and **Table S1**)  Click here for additional data file

Genes (196): ACSL1 ADAMTS7 AGL AGTRAP AHCYL1 ANGEL1 ANO7 ANXA7 AOC3 APEX1 ARMC10 ARSD ASS1 ATF6B ATP11C BAIAP2 BCL2 BCL2L1 BOK BRINP2 CAST CATSPER3 CAV1 CBLN3 CERS4 CLEC2D CLN3 COL10A1 COL8A2 COLGALT2 CREB3L1 CYB5A CYB5R1 CYB5R2 CYP1A2 CYP4F11 CYP51A1 DGAT2 DHRS1 DHRS3 DNAJC14 DNASE1L3 DSE DUOX1 EBI3 EHD4 EIF5AL1 ELOVL1 EMID1 ERLIN1 ESD EXTL3 F10 FDFT1 FGB FSTL3 FYN FZD9 GALNT2 GBA2 GDPD3 GHDC GIMAP2 GRIN1 GRIN2A GRINA GRN HACD2 HK2 HLA-DQA1 HMGCR HPS6 HS1BP3 HSD11B2 HSD17B7 HSD3B7 HSPA1A HSPA1B HSPBP1 HYAL2 HYAL3 IGLL1 ITGA8 JMJD8 JPH4 KCTD17 KLHL41 LACC1 LPCAT1 LRIT3 LRRC8D LSG1 LSS LYNX1 MCRS1 MEN1 MEST MFSD2A MGAT4B MGLL MOGAT1 MOSPD2 MOSPD3 MPZ MSMO1 MYRFL NCLN NDRG4 NFE2L1 NHLRC1 NOX5 NPC1 NPLOC4 P4HA3 PCYT1A PDCD6 PDCD6IP PDGFA PDIA2 PDZD2 PEF1 PEMT PIGS PIGV PIP4K2B PLD4 PLPP7 PNPLA3 POFUT3 PRKCD PTGS1 PUM3 RAB10 RAB1B RAB9A RANGRF RCN1 RDH5 RHBDF1 RNF185 RNFT1 RRS1 RTCB RYR1 SCAP SCG3 SEMA4F SERP2 SHH SHISA5 SLC22A13 SLC27A4 SLC35B2 SLC36A1 SLC39A1 SMIM14 SNX10 SPHK2 SPTLC2 SQLE SQSTM1 SRD5A1 STUB1 SUMF1 TAP2 TICAM2 TKT TM6SF2 TMC6 TMCC1 TMCC3 TMEM39B TMEM43 TMEM64 TMEM67 TMTC4 TP53 TRAF2 TRAPPC3L TRAPPC5 TRAPPC6A TSPAN33 TXNRD3 UBE2G2 UBIAD1 UBQLN4 UGT1A9 ULBP1 ULBP2 VAC14 VPS13A WLS WNT4 WNT6 ZDHHC1 ZDHHC2
Column: Table_1.xlsx-Table_S2_GO_annotation_CC_ER-Unnamed_3
Caption: as ATF3 and PPP1R15A are part of the cluster 3 ( Figure 3A and **Table S1**)  Click here for additional data file

Paper: PMC8117215
